Paper: PMC2204014
Source: Rummagene, which extracts columns of genes from supplementary tables. Genes are given as human symbols even where the study used another organism, and not in the table's order.

Column: 1471-2164-8-405-S11.doc-0-Gene
Caption: for four selected genes were generated from the Primer 3 software (See Additional file **11**)  Additional file 11Real-time PCR primers. Primers designed to test four selected genes using quantitative real-time RT-PCR  Click here for file
Genes (5): ACTB, CYB5A, CYP17A1, EEF1A1, FTL

Column: 1471-2164-8-405-S4.xls-Ark1-gene_symbol
Caption: low androstenone boars were selected from each breed and average values were 5.91 ± 2.**4**  Additional file 4Genes common for Duroc and Norwegian Landrace at p < 0.01. There were 72 genes in common for Duroc and Landrace at significance level p < 0.01  Click here for file
Genes (44): ACACA, AK3, AKR1C4, AP1M2, BEX1, CCT4, CREG1, CST7, CYB5A, CYP11A1, CYP17A1, DHRS4, EEF1A1, EMILIN2, FDPS, FDX1, FTH1, FTL, GAPDH, GBE1, GCH1, GNPTG, GOLPH3L, HMGCS1, HMX1, HSD17B4, IDI1, JMJD6, MAP1LC3A, MYEF2, PCOLCE, PGRMC1, POU3F2, PPP1R2B, PRDX1, RDH12, SCUBE3, SEL1L2, SLMAP, SOD1, SULT2A1, TEX261, TOB1, ZDHHC14

Column: 1471-2164-8-405-S2.txt--gene_symbol
Caption: Porcine cDNA microarrays containing **2**  Additional file 2Microarray results analysed using Limma, Duroc. Gene profiling was done using 30 arrays and the cut-off for differentially expressed genes was a p-value of 0.01 after FDR correction. A positive t-statistics indicates up-regulation in animals with high androstenone values and vice versa. M-values are fold changes. The clone names are sequences with a hit to human, mouse or pig genes. Some genes are represented by several different clones on the array and may therefore show up more than once in the table, while some have no hits to the abovementioned species  Click here for file
Genes (342): ABHD12, ACACA, ACTB, ACTG1, ACTR3, ADGRV1, AHNAK2, AK3, AKAP1, AKAP4, AKR1C4, ALAS1, ALDOA, ALOX5AP, ANKMY2, AP1M2, AP2B1, APPBP2, APTX, ARL4A, ARL6IP1, ASL, ATCAY, ATF7IP2, ATP2B4, ATP5MG, ATP6V1G1, BCKDHB, BEX1, BIK, C6orf89, CABIN1, CALB1, CALM2, CANX, CAPRIN1, CARHSP1, CARM1, CBR4, CCT4, CD302, CDCP1, CDKN1B, CENPK, CENPU, CFL2, CHCHD10, CMPK1, CMTM1, CNTNAP4, COX15, CREG1, CREM, CRHBP, CRISP2, CRISPLD1, CRYGB, CST3, CST7, CTSD, CYB5A, CYCS, CYP11A1, CYP17A1, CYP19A1, CYP26B1, CYP51A1, DBNL, DCPH1, DEGS1, DGCR6L, DHRS4, DLL4, DNAJB6, DYNC2LI1, ECD, EEF1A1, EEF1B2, EEF1G, EFEMP1, EGR2, ELAVL3, EMILIN2, EPB41L1, EPHX1, EPS8L3, ERAP1, ESYT2, ETF1, EXOSC8, FAM170B, FAM32A, FBLN5, FDFT1, FDPS, FDX1, FMN2, FSBP, FTH1, FTL, GALK1, GALNTL5, GAPDH, GBE1, GCH1, GK, GLT8D1, GNA13, GNB1, GNPTG, GOLGA3, GOLPH3L, GPR135, GPRC5D, GPX4, GRM1, GSTO1, GTF2A2, GUCA1A, H1-10, H3-3B, HEBP2, HECA, HELQ, HERPUD1, HIRIP3, HMGCS1, HMX1, HOXD9, HPX, HSD17B11, HSD17B4, HSPA9, HSPD1, HUS1, IDH1, IDI1, IFT22, IGSF8, IL12A, IL1A, INPP5F, ITGA6, ITGAV, ITIH2, ITM2B, JMJD6, KCNF1, KIF27, KIF2A, KLK6, KLRC3, KPNA2, LARP7, LFNG, LOXL2, LUZP1, LYPLA1, MAFF, MAP1LC3A, MBP, MC4R, ME2, MFF, MGP, MGST1, MOBP, MORF4L1, MRPL37, MRPL41, MRPL45, MSMO1, MTUS1, MYBPC1, MYCBP, MYEF2, MYO1B, MYT1L, NAA30, NCOA4, NDST1, NDUFB6, NEBL, NECTIN3, NEFL, NIPBL, NISCH, NKTR, NR3C2, NR5A1, NUCB2, NUDT4, NUTF2, OAZ3, ODF2, ORC2, PABPC1, PCBP2, PCDHAC2, PCK1, PCOLCE, PDE4D, PDIA3, PELI2, PGBD1, PGRMC1, PHF20L1, PHF21A, PIK3R1, PIKFYVE, PITHD1, PKD2L2, PLCG2, PLN, PNISR, PODXL2, POLE3, POU3F2, PPIA, PPP1R11, PPP1R2, PPP1R2B, PPP4C, PRDX1, PRDX3, PRELP, PRKRA, PRLR, PRM1, PRPF39, PRPF4, PRRX1, PSAP, PSMA6, PSMB2, PSMG1, PTGR3, PVALB, PWP1, PXN, RAB11FIP3, RAC1, RAN, RANBP1, RAP1B, RASGRP3, RBKS, RBPMS, RCHY1, RDH12, RFX2, RHOJ, RNF148, RNF19A, RNPC3, RPLP0, RSBN1, RTN4, SAT1, SBF1, SCAPER, SCUBE3, SDAD1, SDC2, SEC24D, SEL1L2, SELENOP, SEMA3C, SEMA6D, SGO2, SIVA1, SKP1, SLC1A1, SLC24A5, SLC25A6, SLC27A3, SLC35C1, SLCO1B3, SLMAP, SMAD1, SMARCA2, SMPD1, SNAP29, SNX3, SOCS5, SOD1, SOX21, SPATA6, SPATS2L, SPZ1, SRP9, SRSF8, SSR3, ST7L, STAT1, SULT2A1, TAPBPL, TARDBP, TAX1BP1, TEF, TEX261, THYN1, TIMM13, TIMP2, TK1, TMBIM6, TMEM176A, TMEM9B, TNP1, TOB1, TPPP2, TRAK2, TRAM1, TSPAN6, TTC39A, TUFT1, TYMS, UBA52, UBE2D3, UBE2R2, UBQLN2, UNC13B, VAMP3, VGLL2, VIM, VPS39, WWC1, YBX1, YBX3, ZBTB44, ZDHHC14, ZFP36L1, ZNF106, ZNF229, ZNF24, ZNF41, ZNF451, ZNF555, ZNF619, ZNF653, ZRANB3, ZW10

Column: 1471-2164-8-405-S3.txt--gene_symbol
Caption: (NL) pigs with high (H) and low (L) levels of androstenone. A total of 15**3**  Additional file 3Microarray results analysed using Limma, Norwegian Landrace. Gene profiling was done using 30 arrays and the cut-off for differentially expressed genes was a p-value of 0.01 after FDR correction. A positive t-statistics indicates up-regulation in animals with high androstenone values and vice versa. M-values are fold changes. The clone names are sequences with a hit to human, mouse or pig genes. Some genes are represented by several different clones on the array and may therefore show up more than once in the table, while some have no hits to the abovementioned species  Click here for file
Genes (108): ACACA, AK3, AKR1C4, ANTXR1, ANXA7, AP1M2, ARL6IP6, ATP6V0D1, BEX1, C1R, CAMK2B, CCT4, CDCA7, CIPC, CMTM2, CNNM2, CREG1, CST7, CTSK, CYB5A, CYP11A1, CYP17A1, DHRS4, DMWD, EBP, EEF1A1, ELANE, EMC7, EMILIN2, EXOG, FAR1, FDPS, FDX1, FKBP1A, FTH1, FTL, GAPDH, GBE1, GCH1, GGTA1, GNPTG, GOLPH3L, GPD1L, GPN1, GPR19, HIKESHI, HMGCS1, HMX1, HSD17B4, HSPD1, IDI1, ITPA, JMJD6, LDHB, LRRN1, MAP1LC3A, MET, MGAM, MYDGF, MYEF2, NCOA2, NDUFC1, NDUFV1, P4HA1, PARVG, PCOLCE, PDZK1IP1, PFKM, PGRMC1, POLR2F, POU3F2, PPP1R2B, PRAF2, PRDX1, PRDX2, PRKAB2, PSMA7, PTPRE, PURA, RASSF4, RDH12, RSAD1, SCARB1, SCUBE3, SEL1L2, SERPINB3, SGCE, SLC2A14, SLMAP, SOD1, STAR, SULT2A1, SULT2B1, SWI5, TAPBP, TEX261, TMEM181, TMEM230, TNFAIP6, TOB1, TOR1AIP1, TSEN15, UBE2R2, WHR1, ZDHHC14, ZMYND19, ZNF684, ZZZ3

Column: 1471-2164-8-405.nxml--Gene
Caption: from the microarray experiment. Real-time PCR was used to confirm the expression of CYP17, CYB**5**  Results from the rcPCR bootstrap statistics (x4000), LandraceSMPD1StARSULT2A1HSD17B4AKR1C4CYP11A1
Genes (5): AKR1C4, CYP11A1, HSD17B4, SMPD1, SULT2A1
